Paper: PMC4074974
Source: Rummagene, which extracts columns of genes from supplementary tables. Genes are given as human symbols even where the study used another organism, and not in the table's order.

Column: elife02637s001.xlsx-1B-Supplementary_File_1B_SCML2_target_genes_in_293T-REx
Caption: ontology (GO) terms related to transcriptional regulation, development, and differentiation (Figure 4—figure supplement 1C, **Supplementary file 1A**)  (A) GO enrichment analysis for SCML2 targets in 293T-Rex. (B) SCML2 target genes in 293T-REx. (C) Differentially expressed genes after SCML2 KD. (D) Oligonucleotide sequences.DOI: http://dx.doi.org/10.7554/eLife.02637.017
Genes (79): SLMAP, VSNL1, TMEFF2, PLAG1, INSM2, LAMP1, RUNX1, GRM8, RAD51AP2, SV2C, THSD7A, ABCC9, TAFA2, CLVS2, LRRCC1, FRA10AC1, IRS4, PTPRZ1, H1-4, ANKS1B, CHST8, ZNF804B, RALYL, CDX4, ADGRB3, ELAVL2, GAS2, GLIPR1L1, MKX, CACNG2, SOX14, SRCIN1, ADCYAP1, NDST4, EBF3, LRRTM3, RGS17, RELN, PMF1-BGLAP, GLRA2, AKT1S1, ESRRG, ARPP21, GPM6B, GHR, PTPRT, ZNF804A, SNX12, HOXD8, FREM3, IRS2, CHSY3, TFPI2, RAP1GAP, PEX5L, IKZF2, KMT2A, KCTD16, ADRA1A, EDIL3, LNPEP, GPR158, CCND2, PCSK1, ZNF76, ANO3, PAK3, NPY5R, KLHL13, DMRT1, NEGR1, STXBP5L, UNC80, BHLHE41, GRIA2, ZNF521, PGR, TLL1, MEX3B

Column: elife02637s001.xlsx-1B-Unnamed_1
Genes (79): DRG2, XKR7, ANOS1, OGDHL, PTGER4, FLRT2, COPS7B, SDK1, EPHA3, CUX2, SNTG1, FOSL2, ARHGEF12, DKK1, FGF13, LRRC8D, SEMA6A, AGL, HERC1, NTNG1, C11orf68, TBC1D19, ZFAT, NAV2, PLD5, UNC45B, NDST3, VSTM2A, FCGR3B, RCAN1, RPP30, FAM78B, LHX5, RAD54L2, AKAP4, SSBP2, METTL3, PRDM2, DRGX, CTNNB1, EIF1B, TMEM106B, KLHL24, KIAA0319L, PIP4P2, PDE3A, TFAP2B, ERBIN, SCAND1, COL27A1, SKOR2, HTR1B, MRPS31, IGSF11, HEXA, ESR1, CAPS2, OXR1, STMN2, SPX, ANO5, KCND2, UBE2QL1, EPM2A, SKIDA1, SPINK14, RPL29, GATA2, TOP3B, VGLL2, USP9X, NAALAD2, INSYN2A, HEY2, PCDH10, KCNAB2, YAF2, PWWP3B, LAS1L

Column: elife02637s001.xlsx-1B-Unnamed_2
Genes (79): NR4A3, CDH6, HEXIM1, CPNE4, TMEM72, TNIP1, GRPR, PPARG, ADARB2, CDCA7L, SLBP, SPAG6, TWIST1, ZNF335, RASGRF1, GRIK2, SCG2, RGMB, SLC6A15, WRAP53, STAT1, SOX9, MED23, ADGRL2, LBH, HYI, FZD8, SLC35F4, VPS54, KCNJ8, SYT14, MBTPS2, SEZ6, AFF1, KCNK12, MYCN, KLHL12, BANP, SLC35F3, NPAS4, ANAPC2, GLRA1, HNRNPA1L2, FGF5, VPS28, FOXJ3, PTPRS, ZNF18, RSPO2, REG4, CFAP20, HACE1, TBC1D13, TM9SF4, SGCZ, NXPH1, UGCG, ZEB1, SPINK1, E2F6, TMEM101, MROH9, AP3M1, PAX7, ELOVL4, QDPR, RNASE4, TOR1AIP1, PNRC1, TTLL7, SLX4IP, CDKN2B, SCRT2, CDK6, DBX2, CNTNAP2, CALB1, NEUROD4, DUS4L

Column: elife02637s001.xlsx-1B-Unnamed_3
Genes (80): YLPM1, CCSER1, KCNJ1, HES1, DAZL, BCL11B, RAB2B, SLITRK3, REV3L, BEGAIN, ZFHX3, COX16, ZNF503, ST18, FSTL5, GTF3C3, NDUFC2, JUN, SNAP25, TBC1D30, BAG3, SLITRK2, LSG1, POU4F2, DISP3, PPP1R12B, NDUFAF1, IMMP2L, NCAM1, NDUFS7, SHCBP1L, NTRK3, TPK1, PPA2, VPS37D, SCAMP1, NR1H2, KCNA3, FZD1, HTR5A, MAP2, CNGA3, SEMA5A, LIMS1, HIVEP2, BMI1, FSIP2, FBXO33, USP31, DIPK2B, BCAS3, GTPBP8, ZNF689, IGF2, ARID1A, NEUROD1, H4C4, EPHB6, LRRC37A3, RNF146, CASZ1, RAB30, BDNF, EBF1, ANKRD18A, CPSF1, HNF1B, KCTD1, MEF2C, GPR83, ALDH2, GCNT1, PHIP, PHYHIPL, FBN2, LYPD1, ACTR10, GUCY1A1, OTX2, BCAP29

Column: elife02637s001.xlsx-1B-Unnamed_4
Genes (79): MMP16, PAGE1, RALGPS2, GPC4, ZNF250, NMUR1, SLC25A21, FNIP2, CADPS, EIF5A2, RIF1, SNX5, MRPS34, PTGS2, CRBN, PPM1H, ONECUT1, PDE4C, RAB12, RPRM, FOXC1, ACAP2, AGTR1, EIF4E, DLX2, IL15RA, MARCHF4, PTPRO, TECTA, SLCO5A1, YAP1, CCDC6, REXO4, CEBPA, SH3RF2, HMX3, GPR88, NOVA1, KCTD3, NR4A2, KIAA1549L, LSM5, ELP1, VPS51, RAB1A, NUDT15, RACGAP1, DUS1L, CLCN7, C1orf174, TMEM196, BRINP3, ABTB2, ENDOV, TENT5D, THAP1, C11orf87, POGLUT3, METTL25, GRID2, ATP10B, GRIN2B, ZFHX4, TMEM247, EFNB2, DCP1B, FLT1, EPHA6, MBNL1, GABRQ, TSC22D3, PLXDC2, ACKR2, CDH23, WDR11, CELF4, MCTP1, HNRNPK, TDRD5

Column: elife02637s001.xlsx-1B-Unnamed_5
Genes (80): ESF1, MCIDAS, PCBP1, METTL13, GEMIN8, CCDC88A, ARHGEF6, PARP4, PAXBP1, UTF1, ATAD2, CPD, SMG8, CDH7, ADCY8, PGAP4, MLLT3, MAP3K21, DSTYK, CHMP1B, KLC3, ATOH1, EHD3, VPS8, PKP4, ZNF385B, AP1S2, DLX6, PCSK1N, VWC2L, FNDC3A, POLR3C, PALLD, GAP43, STXBP6, COMMD2, RYR2, ASB6, RIGI, TSR2, MAGEF1, TRIP4, ISM1, EIF3F, DTX3, FCER1A, ATXN7L3B, ZBTB40, LOX, FMR1, GABRA3, SAV1, EFNA4, SRSF1, RAB37, CLVS1, ADAMTS5, TXNDC17, LRRC45, ANGEL2, ADAMTS6, PPP1R42, SYDE2, MUC1, MAGEE2, TMEM255B, KRAS, PAM, RUNX1T1, ST8SIA3, ZMIZ1, CAAP1, WDR31, CA1, SARDH, MCMDC2, AMPH, HUS1, CPLX2, RBM48

Column: elife02637s001.xlsx-1B-Unnamed_6
Genes (79): PTPRA, FOXB2, PRKAB2, LARS1, KRTAP15-1, DRD2, WIF1, TEDC1, ZNF438, COL4A6, SLC68A1, RORB, CLTRN, SCN1B, AKAP7, NPBWR1, DSC3, DCAF10, BCOR, OSBPL6, ADAMTS19, SKOR1, NEO1, KRTAP25-1, PCDH7, EPB41L4A, ZC3H12B, ZC3H13, PTPRK, NMRK1, SNX19, ASB15, PPY, PDE8A, PRPF31, SIRT4, CLGN, MCEE, RAB39B, BRWD1, PCDH17, CSTF2T, ANKRD40, NT5DC1, DNER, ADCY2, ESM1, COL24A1, GABARAPL1, VPS13D, CLCF1, EIF2B3, CD302, GABRB2, TRIM65, SKIC2, JUP, TMEM243, NUDT9, PTGER3, BAZ2B, LSM6, H4C2, AP1G1, KMT2C, SRFBP1, SLC2A9, DTNA, PLEKHS1, SORCS3, KIF21A, MTF2, SLC3A2, POLE4, FAM184B, MID1, FRG1, HIBADH, GLRA3

Column: elife02637s001.xlsx-1B-Unnamed_7
Genes (80): PRELID3A, PTGR3, TRIM54, SMPD2, NOTCH3, CNTNAP5, SLCO3A1, PARP16, HTATSF1, SCML1, BARHL1, RS1, NR2C2, GPRASP2, BCL11A, CHST1, MEGF11, GCSAM, KAT2B, GNGT1, GDAP1L1, TRIM36, LCOR, HTR4, VSTM2B, WDR53, HERC5, TRIM56, CHAT, TOMM40L, PKN2, RPS20, FNDC1, FAM53C, WNT1, CLASP2, RAB3C, SLC12A5, EFNB3, NREP, ZNF608, ZNF688, TSG101, MADCAM1, UBE2Q1, SDK2, SIRT1, TXN, PJA1, AJAP1, HSPA6, PAGE4, TRPA1, YWHAG, EPHB1, CACNA1A, OSBPL11, TLE6, XYLT2, CEP85L, PTF1A, RPUSD3, NUF2, TCHH, ARHGDIA, KCNQ5, POPDC1, VIM, TTLL12, YPEL1, SNTB2, LIN28B, SFSWAP, RBBP7, SENP6, TAOK3, GEM, LRRC66, YPEL4, FOXP1

Column: elife02637s001.xlsx-1B-Unnamed_8
Genes (79): DIAPH1, PRR5L, SUPT20H, TP53BP2, RBMS3, SECISBP2L, CNTN1, ARRDC3, PPP2CA, ESR2, DPP9, POFUT3, CHGA, LRRN3, TTI2, NPPB, GPBAR1, MAST4, INTS10, TERF2IP, METRNL, KDM5C, GPR153, RRP8, ITIH5, NDUFAF4, CCNC, H4C5, BMPER, HSD3B7, NRP1, RASSF9, RABGAP1L, BMS1, SGIP1, KRTAP27-1, KLHL32, LDAF1, TRIM24, GADD45G, DUSP1, GALC, PHTF2, TASOR, JAK1, S100G, MYC, TRAF1, KLHL14, PUDP, FLI1, NT5C2, IL13RA2, RFX4, CPE, NIPBL, ENTPD5, AEBP2, PRR5, REEP3, MTIF2, PCDHAC1, NRG1, FBXW8, SYT9, PLA2G7, TAS2R14, MN1, NAPEPLD, PRR16, ID1, NSL1, ACVR1C, NTNG2, LYPD5, PARP11, SMIM20, ACTRT1, C10orf67

Column: elife02637s001.xlsx-1B-Unnamed_9
Genes (8): FAM53B, NRN1, UBE3D, MARCKS, QPRT, CR2, FGF9, SLC26A5

Column: elife02637s001.xlsx-1C-Unnamed_1
Genes (83): ADK, NKD2, MPPED2, SCARF2, ALYREF, MRPS34, BCL2, ETV5, DNAJC15, BMP2, CCDC183, FAAP24, ETV1, MRGBP, SCML2, LIME1, SPEM2, HOOK2, MDK, H3C2, ETV4, CRIPT, DUSP6, HAPLN3, COL9A3, SLC34A3, IFIT1, ZNF564, CCNE1, TMEM256, KCNJ14, CERS1, FES, SH2B2, CMSS1, LYPLA1, CCND1, TNFRSF25, CBARP, LTA, USP18, SH2D5, PNMA8B, COX20, DDX10, NMB, DRC3, TMEM208, PEBP1, PRSS27, TMEM150A, PAQR6, DECR2, PLXDC1, RCN3, BCL7A, AKR1B1, PFAS, UQCRH, NEDD9, TAMALIN, ATP5ME, C3orf80, ADORA1, TMEM186, FKBP2, COL20A1, FKBP3, POTEE, TMEM121, CREM, ZNF77, CHPT1, RND2, GLUD1, RCOR2, CXCL5, SLC11A1, FBXO33, RPL35, HSBP1L1, NONO, WNT5B

Column: elife02637s001.xlsx-1C-Unnamed_3
Genes (83): CACNA1E, SCN2A, PCDHGB1, CPNE4, BTK, NCALD, WASF3, C7orf57, ZKSCAN7, SP140L, KCNC3, NIPAL2, ANO2, CD274, PGR, DNAAF3, CCDC71L, XRN1, SELL, PLBD1, ERVMER34-1, ZNF737, KCNK10, CROT, ANXA1, PCDH19, GATA1, PCDHB3, IDE, CDCP1, PTGER3, ARHGDIB, TMEFF2, PEG3, PTGS2, MAT1A, CR1L, CTSO, PCDHGA4, IL1R1, GPC5, CSGALNACT2, SPRY3, IGFBP3, SPATA18, NMNAT2, TRANK1, PCDHB16, TECPR2, USP51, UHMK1, GALR1, FBXO4, TSPAN11, RXRG, FAS, SLC5A8, RYR2, ATP8A2, CERKL, INPP5D, SCG3, PTPRC, STARD8, TMOD2, EDA2R, ABCA8, SYNPO2, CPXM1, MAP6, SLC6A17, LIF, NIBAN1, GPR132, CALB1, COL6A3, LRRC63, NECTIN4, CHIC1, PCDHB2, PCDH10, CPS1, CLSTN2

Column: elife02637s001.xlsx-1C-Unnamed_6
Genes (82): RBMS1, EIF2S2, KCNAB3, NDUFS6, DBN1, SDF2L1, RPS21, DNASE1L2, TAF7, ARL16, SPHK1, NPB, COMMD8, PMAIP1, SEC61G, HIPK4, KCNK7, KCNJ5, PLEKHF1, NDUFB6, CYSRT1, SNRPE, PARL, IRF9, PSMA3, SPINK4, HOXC8, RAPSN, PHOSPHO1, TPRKB, TIPIN, ATP5F1E, CFDP1, SUGT1, NECAB2, RP9, KCNJ8, PAXX, C1orf35, VAPA, FITM1, TGM3, RDH14, SMUG1, PTGES2, NXT1, CENPM, BORCS7, OLIG2, ATP5MK, CNKSR1, RAC3, SNRPF, CRELD1, CCDC8, NUDT11, RAB8B, RCC1, TRAF2, TMEM160, RPS19BP1, CMTM6, MAPK4, MAPK12, ANKUB1, SPC25, MRPL48, CAP1, AUH, CCDC112, KMT5A, CBR3, TBKBP1, ISG15, PXMP2, EMILIN3, DMBX1, HDIP1, BCCIP, RPL11, HSD17B13, ACTG1

Column: elife02637s001.xlsx-1C-Unnamed_8
Genes (84): GYPC, PTPRN, RASGRP1, RELN, E2F7, SACK1B, FYB1, ZNF678, RGPD1, MAGEE1, REN, IL1RAP, GRIN2C, RNF180, DNER, APLP1, TNNI3, SCN4B, FERMT1, HBG2, CD70, PCDHGA3, HGSNAT, INSYN2A, DLK1, DDB2, SEMA5A, WNT7B, SEMA7A, NT5E, NALF1, CD53, HBE1, ADAMTS16, GPR63, KLHL35, BICDL1, HBG1, C5, PCDHB14, THBS1, ZNF365, GABRQ, SMIM15, GLS2, PCDHB13, TRPV3, MAGEC2, IFIH1, AKAP3, PRTFDC1, ZNF610, MDH1B, ANK1, AKR1C1, PTPN7, AMPH, RHOXF2B, SRPRA, LRATD1, PTGER4, LRAT, L1CAM, ALAS2, NPTXR, ADRB2, SLC29A3, BRINP2, SSX1, ZNF253, WNT9A, FYCO1, FAM178B, PCDHA1, C1QL3, RIPOR3, TNFRSF10B, SPN, M6PR, FOSB, PKLR, PCDHB12, MAGEC1, PKHD1L1

Column: elife02637s001.xlsx-1C-Unnamed_11
Genes (17): GSTP1, SWI5, KLK14, SRP14, SPRY4, LENEP, PRR13, NUPR1, NDUFB8, CNEP1R1, HES1, PTCD1, NME3, BNIPL, AAMDC, SNX22, UBL4A

Column: elife02637s001.xlsx-1C-Unnamed_13
Genes (83): ANGPT1, NEXMIF, GSTO2, DESI2, GRM4, GRAP2, SLC35D1, BTG2, CA9, NIPAL4, HEATR1, CMPK2, FLRT3, TNFRSF10D, SRR, PRSS8, GCA, IGSF11, PCDHB5, KRCC1, GALNT15, COL15A1, NLRP11, ACVRL1, CHODL, SPTA1, ZNF117, PPIAL4D, DRAM1, SERPINB8, RNF38, CFAP65, PCDHGC3, OCRL, ACKR2, GPR150, CYP4V2, ZNF660, POU4F2, ECM1, HYDIN, SACK1A, VEPH1, STK32A, WASF1, ZNF597, KCNA1, SUSD6, TRIM29, ADAMTS14, LANCL3, FCGBP, GPR88, GRM8, CTCFL, CR1, ZNF578, ZCCHC12, HIVEP3, GYPA, TMT1B, SLC30A1, RTL5, PHYHIP, SAMD9, RGS4, ANKRD34B, TNFRSF1B, MAGEH1, NMUR2, GDF15, ADRA2A, DNAAF11, ARHGAP30, NTRK3, SYNGR4, RET, PCDHA5, CTAG2, FBXL7, EXOC5, GAGE12J, WWC3

Column: elife02637s001.xlsx-1C-Unnamed_18
Genes (85): ANO9, SLC40A1, AFF4, RTN1, CFAP157, DSC2, CACNA1B, CAMSAP2, PCDHB11, TDRD7, FAM120C, DCSTAMP, GLIPR1, DSC3, GAGE12H, DOCK8, RNF175, ST6GALNAC1, EOMES, CNKSR2, RHOXF2, POLH, S100A6, CELSR1, CR2, MYO18B, TMEM131, OXGR1, PRSS22, SERPINE1, ICAM1, CHST2, AXL, CALCR, CASS4, RGPD6, DKKL1, IKZF1, FOLR1, SGCB, REPS2, RBM43, MYBL1, PRKCB, ZBTB41, ILDR2, KANK3, PTGS1, ISM1, IL10RA, GNPNAT1, POLN, CAPN13, ZNF658, VMAC, MANSC1, GAGE12C, LMNTD1, VSIR, SCN3A, SYP, SLC26A4, GRHL3, PLAGL1, FAAH2, ZNF681, GALNT5, GTSF1, PACSIN1, PCSK2, RTL1, F5, RGPD4, GPR85, FNDC1, ETV3L, SNTB1, RAC2, TRIM55, RHAG, GPR179, RPS6KA6, KCNK12, MFAP3L, PAEP
